Source: Rummagene, which extracts columns of genes from supplementary tables. Genes are given as human symbols even where the study used another organism, and not in the table's order.

Genes (5): ACAN COL2A1 GAPDH SIX2 SOX9
Column: 10565_2026_10251_MOESM4_ESM.docx-0-Gene

Genes (2337): AAK1 AARS1 ABCA3 ABCA9 ABCB8 ABCC1 ABCC10 ABCC11 ABCC9 ABCF2 ABHD1 ABHD14A ABHD14B ABHD15 ABHD17A ABHD17B ABI3BP ABL2 ABLIM3 ACACA ACAD9 ACAP2 ACBD4 ACE ACO2 ACOT7 ACOT9 ACOX3 ACSF3 ACSM3 ACSS1 ACTB ACTG1 ACTL10 ACTN4 ACTR1A ACTR1B ACVR1 ADA ADAM15 ADAM9 ADAMTS1 ADAMTS15 ADAMTSL4 ADAMTSL5 ADCK1 ADCK2 ADCY9 ADD1 ADGRB1 ADGRF3 ADH4 ADHFE1 ADI1 ADISSP AFAP1L2 AFG1L AGPAT1 AGPAT3 AHNAK AHNAK2 AIFM1 AIFM2 AIG1 AIRIM AKAP1 AKAP6 AKIP1 AKIRIN1 AKIRIN2 AKT1S1 AKT2 ALCAM ALDH16A1 ALDH1A3 ALDH3B1 ALDH4A1 ALDH7A1 ALG1L2 ALG6 ALG9 ALKBH2 ALPL ALYREF AMDHD2 AMOTL2 AMT ANAPC1 ANAPC2 ANAPC7 ANGPT4 ANGPTL5 ANKMY1 ANKRD11 ANKRD13A ANKRD24 ANKRD33B ANKRD40 ANKRD53 ANKRD61 ANKS6 ANO10 ANOS1 ANTKMT ANTXR2 ANXA11 ANXA2 ANXA3 ANXA4 AP1B1 AP1M1 AP1S3 AP2A2 AP3S2 AP4S1 AP5Z1 APEX2 APMAP APOOL APPL2 APTX AQP11 ARAF ARF3 ARF6 ARFGAP2 ARFRP1 ARHGAP10 ARHGAP17 ARHGAP23 ARHGAP29 ARHGAP9 ARHGDIA ARHGEF1 ARHGEF10L ARHGEF17 ARHGEF28 ARHGEF9 ARL2 ARL2BP ARMC6 ARMC7 ARPC4 ARPIN ARSA ARSJ ASAP2 ASB1 ASB16 ASB6 ASCC2 ASH2L ASIC5 ASL ASPM ATAD3A ATF4 ATF6B ATF7IP2 ATP2B4 ATP2C2 ATP5MC1 ATP6V0A1 ATP6V0E2 ATP6V1E2 ATP6V1H ATP8B1 ATP8B2 ATP9B ATPAF1 ATRIP ATXN2L ATXN7 AUNIP AURKB AVEN AXL B3GALNT2 B3GALT1 B3GALT2 B3GALT6 B3GALT9 B4GALT3 B4GALT7 BABAM1 BAG2 BAIAP2 BAIAP2L1 BAIAP2L2 BAIAP3 BANF1 BATF3 BBC3 BCAM BCAR3 BCAS3 BCKDHB BCL2L1 BCL2L2 BCL7A BCLAF3 BCS1L BEST3 BET1L BIRC5 BIVM BLOC1S1 BLTP2 BMPER BNC1 BORCS5 BORCS6 BORCS8 BRAT1 BRCA1 BRD4 BRF1 BRI3BP BRICD5 BRIP1 BRME1 BSN BTBD9 BUB1B BYSL C11orf16 C11orf68 C11orf91 C12orf43 C12orf75 C14orf39 C16orf46 C17orf58 C17orf75 C19orf25 C1GALT1 C1QBP C1orf122 C1orf50 C21orf58 C22orf39 C2CD5 C2orf15 C2orf69 C4A C4orf33 C6orf120 C6orf47 C6orf62 C6orf89 C8orf33 C8orf58 C9orf85 CABIN1 CACNA2D1 CACTIN CAD CADPS2 CALM2 CALM3 CAMK1 CAMKK2 CAMKMT CAMTA2 CAPG CAPN1 CAPN12 CAPN2 CAPNS1 CARD10 CARF CARM1 CARMIL3 CARS2 CASKIN2 CASP9 CATSPER2 CATSPERH CAV2 CAVIN1 CAVIN3 CBS CBX6 CC2D1A CC2D1B CC2D2A CCDC106 CCDC124 CCDC150 CCDC192 CCDC196 CCDC22 CCDC28B CCDC38 CCDC61 CCDC71 CCDC71L CCDC85C CCDC87 CCDC92 CCM2 CCN1 CCND1 CCND3 CCNDBP1 CCNK CCNO CCNYL1 CCR1 CD151 CD200R1 CD27 CD274 CD320 CD47 CDA CDC14B CDC16 CDC20 CDC25C CDC37 CDC42BPB CDC42EP3 CDC42SE2 CDC45 CDCA3 CDCA7L CDH20 CDH4 CDHR3 CDIN1 CDK12 CDK16 CDK2AP2 CDK6 CDKL1 CDKN2B CDPF1 CDV3 CEMP1 CENPB CENPH CENPN CENPT CENPU CENPW CEP164 CEP170B CEP41 CEP55 CES2 CFAP157 CFAP184 CFAP57 CFAP92 CFL1 CGN CHADL CHCHD5 CHCHD6 CHFR CHID1 CHKB CHLSN CHML CHMP1A CHMP6 CHMP7 CHST10 CHST2 CIAO3 CIAPIN1 CILK1 CIMIP2A CITED2 CKAP2L CLCN6 CLDN1 CLDN11 CLEC20A CLN6 CLPTM1L CLSPN CLSTN1 CLTB CLVS1 CMTR1 CNDP2 CNKSR2 CNKSR3 CNN2 CNNM2 CNOT9 CNPPD1 CNPY2 CNPY3 CNTNAP3 CNTNAP3C COA7 COASY COG8 COLGALT2 COMT COMTD1 COPG2 COPS3 COPS6 COPS7A COQ2 COQ4 COQ6 COQ7 COQ8B CORO6 COTL1 COX15 COX18 CPED1 CPLANE2 CPNE7 CPSF2 CPSF4 CPSF7 CPT2 CPTP CRCP CREB3L2 CRIM1 CRLF3 CSK CSNK1G2 CSPG4 CSTPP1 CTAG2 CTC1 CTF1 CTNND1 CTPS1 CTSA CTSZ CTTN CTU1 CTU2 CTXN2 CUEDC1 CXCR6 CXXC1 CXorf58 CYB561A3 CYB561D2 CYB5R3 CYB5R5 CYP2U1 CYSRT1 CYTH3 CZIB DAG1 DAGLA DAGLB DAPK1 DAZAP1 DBF4B DBNL DCAF11 DCAF17 DCAF4 DCAKD DCHS2 DCLRE1A DCPS DCTD DCTN1 DCTN3 DDA1 DDAH1 DDHD1 DDIAS DDOST DDX19B DDX28 DDX39A DDX54 DDX56 DEDD DENND3 DENND4A DENR DEPDC1 DESI1 DEXI DGAT2 DGKZ DGLUCY DHDDS DHFR DHODH DHRS4 DHX33 DHX34 DHX35 DHX58 DIABLO DIAPH3 DIMT1 DIPK1B DIS3L DIS3L2 DISC1 DKK1 DLC1 DLG2 DLGAP4 DLGAP5 DMAC1 DMAC2L DMAP1 DMRT2 DNAAF5 DNAI3 DNAJA3 DNAJB12 DNAJB4 DNAJC11 DNAJC13 DNAJC28 DNAJC30 DNAJC6 DNASE1L2 DNMT1 DNMT3B DNPH1 DOC2A DOCK5 DOCK9 DOHH DOK1 DOLK DOP1B DPF3 DPH1 DPH2 DPH7 DPP3 DPP9 DROSHA DSCAM DTD1 DTL DTNBP1 DTX2 DTYMK DUS1L DUS3L DUSP10 DUSP18 DUT DVL1 DXO DYNC1H1 DYNC2I2 DZIP3 E2F2 E2F3 E2F4 E2F8 E4F1 EBP ECI1 ECPAS EDA2R EDEM2 EEF1AKMT2 EEF2KMT EGLN2 EHBP1 EHD2 EHD3 EHD4 EIF1AX EIF2B1 EIF2B3 EIF3CL EIF4G1 EIF5A EIF5AL1 EIPR1 ELAC2 ELAVL1 ELFN2 ELL3 ELOVL1 EMB EMC1 EMC10 EMID1 ENDOD1 ENO3 ENOX1 ENSA ENTPD4 ENTPD5 ENTPD6 ENTREP3 EP400 EPB41 EPB41L4A EPG5 EPHA1 EPHA4 EPHA7 EPHB1 EPHB6 EPN1 EPRS1 ERAL1 ERAP1 ERAP2 ERBB2 ERC1 ERCC2 ERG28 ERICH6 ERLIN2 ERMAP ERMARD ERP29 ESCO2 ESYT1 ETFA ETFB ETV5 EVC EVI5L EWSR1 EXOC4 EXOC6 EXOC6B EXOC7 EXOG EXOSC5 EXT1 EXT2 EZR F2R F2RL2 F8A1 F8A3 FAAP100 FABP3 FADS3 FAF1 FAF2 FAM111A FAM111B FAM120A FAM120AOS FAM120C FAM131B FAM180A FAM186A FAM186B FAM20B FAM216A FAM221A FAM222B FAM228B FAM234A FAM3A FAM53A FAM53B FAM78B FAM81A FAM86B1 FAM86B2 FANCA FANCB FANCD2OS FARP1 FARSA FARSB FAT1 FBF1 FBN2 FBXL12 FBXL15 FBXL17 FBXL18 FBXL2 FBXL22 FBXL6 FBXO27 FBXW12 FBXW2 FBXW7 FBXW8 FCSK FECH FEM1A FERMT1 FEZ1 FGD4 FGF2 FGF5 FGFBP3 FHIP2A FHIP2B FHL2 FIG4 FILIP1 FITM2 FKBP5 FKTN FLACC1 FLG FLII FLOT1 FLYWCH1 FLYWCH2 FMC1 FMN2 FNDC10 FOXC2 FOXD1 FOXG1 FOXM1 FOXP2 FOXRED1 FPGS FRAS1 FRMD3 FRMPD4 FUCA1 FUT1 FUZ FXN FZD2 FZD5 FZD7 G6PC3 G6PD GAA GAB3 GABPB2 GALNT16 GALNT2 GALNT5 GALT GANAB GAPDHS GAR1 GART GAS2 GAS2L1 GAS6 GATA3 GATAD1 GATAD2A GBGT1 GCAT GCC1 GCDH GCN1 GDAP1 GDF5 GEMIN5 GEN1 GFI1B GFUS GIPC1 GIT2 GJB6 GLB1L3 GLI4 GLIS1 GLT8D1 GLYCTK GLYR1 GMEB2 GMFG GNA11 GNA12 GNAI2 GNB1 GNL3L GNPNAT1 GNPTAB GOLGA1 GOLGA3 GOLPH3L GOSR1 GOT2 GP5 GPAA1 GPATCH4 GPC1 GPCPD1 GPD1L GPHN GPR135 GPR176 GPR39 GPR85 GPRASP2 GPS2 GPX2 GRAMD2A GREB1L GRIPAP1 GRK5 GRK6 GRM4 GRM5 GRPR GRWD1 GSK3B GSS GSX2 GTF2H2 GTF2H2C GTF2H3 GTF2I GTF3C1 GTPBP3 GXYLT1 GYG1 H2AX H2AZ2 H3C6 H4C15 H6PD HABP4 HACL2 HAGH HAGHL HAPLN1 HARS1 HAUS5 HAUS8 HDAC7 HDDC3 HEATR5A HECW2 HELLS HEMK2 HFE HINT3 HIPK2 HIRA HIRIP3 HKDC1 HLF HMBS HMGCS1 HMGN2 HNRNPAB HNRNPD HOXC11 HPCA HPS1 HPS5 HPS6 HRAS HRK HS1BP3 HSF1 HSPB6 HSPBP1 HTD2 HTR1D HTRA2 HUWE1 HYCC1 HYKK ICA1L IER2 IFNA1 IFRD2 IFT172 IGF2BP2 IGF2R IGFALS IGFBP6 IGFL3 IGSF11 IGSF8 IKBKG IL17RC IL1RAP IL1RAPL2 IL31RA IL6ST ILK ILKAP IMP4 IMPACT IMPDH1 INCA1 INCENP INHBC INO80 INO80C INO80E INPP1 INPP4A INPP5D INPP5K INTS1 INTS11 INTS3 INTS7 IP6K3 IPO5 IPO9 IQGAP2 IQGAP3 IRAK1 IRAK4 IRF2BP1 ISY1 ITFG2 ITGA5 ITGB1 ITGB3 ITPA ITPK1 ITPR3 IVD IZUMO4 JADE2 JCAD JMJD4 JMJD7-PLA2G4B JMJD8 JOSD2 JSRP1 JUN KANK1 KAT8 KATNB1 KCNA2 KCNH4 KCNIP1 KCNIP3 KCNJ5 KCNMA1 KCNQ5 KCNS2 KCNS3 KCTD10 KCTD18 KCTD4 KDM1B KDM4A KEAP1 KHDC1 KIAA1217 KIAA1549L KIAA1671 KICS2 KIF16B KIF18B KIF20A KIF23 KIF24 KIF2C KIF3A KIF3B KIFC1 KIRREL3 KLC2 KLC3 KLF16 KLF7 KLHDC4 KLHL26 KLHL29 KLHL36 KLLN KMT5A KNL1 KPNA1 KPNA2 KPTN KRABD1 KRIT1 KRT15 KRT18 KRT34 KRTAP1-1 KRTAP1-5 KRTAP2-3 KRTCAP3 L3HYPDH L3MBTL2 LACTB LAMP1 LAMTOR1 LAPTM4B LARP1 LARP4B LARS2 LASP1 LATS2 LBR LBX2 LCMT2 LCTL LDHD LEMD2 LENG9 LETM1 LGALS3BP LIPA LMAN2 LMNA LMNB2 LNPEP LNX1 LONRF1 LOXL3 LPAR5 LPO LRATD1 LRATD2 LRBA LRFN4 LRP10 LRP8 LRRC14 LRRC20 LRRC24 LRRC59 LRRC8B LRRC8D LRRK1 LRRN4CL LSM4 LSM6 LSMEM2 LSS LTBR LTO1 LYRM2 LYRM7 LYRM9 LZTS3 MACROH2A2 MADCAM1 MAFG MAGEF1 MAGI1 MAGI2 MAMLD1 MAN1A1 MAN1B1 MAN2A1 MAN2A2 MAN2B2 MAN2C1 MANSC1 MAP1A MAP1B MAP2K3 MAP3K10 MAP3K14 MAP3K15 MAP3K3 MAP4 MAP6D1 MAP7D1 MAP7D2 MAP7D3 MAPK1 MAPK11 MAPK12 MAPKAP1 MAPKAPK3 MAPKBP1 MARCHF2 MARCHF4 MARS2 MARVELD1 MARVELD2 MAST2 MBD3 MBLAC1 MBLAC2 MBNL1 MBNL3 MBP MBTPS1 MBTPS2 MCCD1 MCM5 MCRIP1 MCRS1 MCU MDM2 MDN1 ME3 MEAK7 MECOM MECR MED16 MED22 MED27 MELK MEPCE METAP1D METRNL METTL16 METTL22 METTL2A METTL2B METTL8 MFN2 MFSD11 MGAT1 MGRN1 MIA2 MICAL3 MICOS13 MIEF1 MIF4GD MIGA2 MIIP MINDY2 MINK1 MIP MKI67 MKNK2 MKRN2OS MKS1 MLANA MLEC MLIP MLN MLST8 MMAB MMP15 MMP17 MND1 MOCS1 MOCS3 MOGAT3 MOGS MOK MON1A MON1B MORN4 MPC1 MPHOSPH9 MPP7 MPPE1 MPRIP MPV17L2 MRAP MRI1 MRM1 MRPL1 MRPL15 MRPL24 MRPL4 MRPL41 MRPL49 MRPL57 MRPS10 MRPS16 MRPS18A MRPS18B MSANTD4 MSH3 MSMO1 MSN MSRA MSRB2 MSTO1 MT-ATP6 MT-ATP8 MT-CYB MT-ND1 MT-ND2 MT-ND4 MTCL3 MTFR1L MTG2 MTHFD1 MTHFS MTHFSD MTMR1 MTOR MUC15 MUS81 MUTYH MVD MVK MVP MXD3 MXRA8 MYADM MYB MYBBP1A MYBL2 MYC MYH11 MYLK MYLK2 MYO19 MYO1C MYOF MYORG MZF1 NABP1 NACC1 NADK NAF1 NAGA NAGPA NAIF1 NALF1 NANP NAP1L2 NAP1L5 NAPA NAV2 NAV3 NBEA NBN NBPF3 NCAM2 NCAPH NCAPH2 NCDN NCLN NCOA1 NCR3LG1 NCSTN NDC80 NDN NDUFA7 NDUFAF3 NDUFS6 NDUFS7 NDUFS8 NDUFV1 NDUFV3 NECTIN2 NECTIN3 NEFH NEIL1 NEIL3 NEK10 NEK2 NEK8 NEU3 NEUROD2 NF2 NFASC NFIB NFIX NFKBIL1 NFS1 NFX1 NFYC NGF NHSL1 NIP7 NIPAL3 NIPAL4 NIT1 NKAIN1 NKIRAS2 NLRP10 NLRX1 NME2 NME5 NMT1 NOC2L NOCT NOL6 NOL9 NOMO1 NOMO2 NOMO3 NOPCHAP1 NOSTRIN NOVA1 NPB NPC1 NPDC1 NPIPA2 NPLOC4 NPPA NPR2 NQO1 NR1D2 NR1H3 NR2F6 NR3C2 NRBP2 NRIP1 NRK NSD2 NSUN4 NSUN5 NT5C NT5DC3 NT5DC4 NTNG1 NTNG2 NTPCR NUDCD2 NUDCD3 NUDT13 NUDT15 NUDT18 NUDT4B NUDT6 NUDT8 NUMBL NUP210L NUP43 NUP93 NUSAP1 NUTF2 NXNL2 NXPE3 OCLN ODC1 OGDH OGFOD1 OGFOD3 OGG1 OIP5 OMA1 OOEP OPA3 OPHN1 OR10A6 OS9 OSBPL3 OSGEP OSGIN1 OSR1 OXCT2 OXER1 OXLD1 OXNAD1 OXSR1 P3H3 P4HB P4HTM PABPC1L PABPC3 PACS1 PACS2 PACSIN2 PAFAH2 PAG1 PAMR1 PANO1 PARD6A PARN PAX8 PAX9 PBK PBLD PBRM1 PC PCBD2 PCCB PCDH9 PCDHA11 PCDHB11 PCDHB2 PCDHGA5 PCLAF PCNX2 PCYT2 PDAP1 PDCD11 PDCD2L PDCL3 PDE6C PDF PDGFC PDIA4 PDLIM2 PDSS1 PDZD8 PEMT PER3 PEX10 PEX11G PEX12 PEX14 PEX26 PEX7 PFAS PFKFB1 PFN1 PFN2 PGA5 PGAP3 PGAP6 PGBD4 PGD PGM5 PHACTR2 PHACTR4 PHEX PHF20 PHF7 PHKB PHKG1 PHLPP2 PHOSPHO2 PHYHD1 PI4K2A PI4KB PIEZO1 PIGM PIGO PIGQ PIGS PIGT PIGZ PIK3R3 PIN1 PINK1 PIP4K2B PIP5K1A PIR PISD PITPNM2 PITRM1 PKN1 PKP3 PKP4 PLA2G12A PLAA PLCB3 PLCD3 PLCL2 PLD4 PLEC PLEKHG4 PLEKHM1 PLEKHM2 PLGRKT PLK1 PLLP PLOD3 PLPBP PLPP3 PLPP6 PMCH PML PMM2 PMS1 PNPO PNPT1 POC1A POFUT1 POFUT3 POGK POGLUT1 POLDIP2 POLQ POLR1A POLR1G POLR2J3 POLR2L POLR3B POLR3E POLR3H POMGNT1 POMT1 POP1 POP7 POU3F1 PPARG PPCDC PPIL2 PPIP5K1 PPM1F PPM1H PPM1L PPM1N PPOX PPP1R12A PPP1R12C PPP1R13B PPP1R14B PPP1R15A PPP1R26 PPP1R37 PPP1R3E PPP4R1 PPP6R2 PPRC1 PRB3 PRCC PRDM11 PRELID1 PRELID3A PRIM1 PRIM2 PRKAB1 PRKAG2 PRKAR2A PRKCE PRKDC PRMT3 PRMT6 PRMT7 PRMT8 PRPF19 PRR14 PRR15L PRR16 PRR36 PRRT3 PRSS12 PSMC3 PSMC4 PSMD11 PSMD3 PSMD9 PSME3 PSMF1 PTBP1 PTGES2 PTK2B PTPA PTPN14 PTPN18 PTPN23 PTPRJ PTRH1 PTX3 PUDP PUF60 PUS1 PUS7L PVRIG PXDNL PXN PYCR2 PYCR3 PYGB PYGO2 PYURF PYY QDPR QSOX1 QSOX2 QTGAL QTRT1 R3HCC1 R3HDM1 R3HDM2 R3HDM4 RAB10 RAB11B RAB11FIP5 RAB1B RAB35 RAB39B RAB3IP RAB8A RABEP2 RABGGTA RABL6 RAD23A RAD23B RAD51D RAD9B RAF1 RALGAPA1 RALGPS1 RALGPS2 RANBP17 RAP1GDS1 RAPGEF1 RASAL2 RASL10A RBFOX2 RBKS RBM10 RBM14 RBM19 RBM3 RBM42 RBMS2 RBPMS RBSN RCAN3 RCL1 RCN3 RCSD1 RECK REEP4 RELCH REPS2 RERGL REXO1 REXO5 RFT1 RFTN1 RFXAP RGMB RGP1 RGPD1 RGS11 RGS7 RHBDD1 RHOC RILPL1 RIMKLB RIMS1 RIN3 RING1 RIOK1 RITA1 RMND5B RNASEH1 RND1 RNF10 RNF135 RNF157 RNF166 RNF167 RNF170 RNF215 RNF220 RNF26 RNFT2 RNH1 RNPEPL1 ROBO2 ROBO3 ROCK1 ROR1 RPAP1 RPIA RPL36A RPL7L1 RPP14 RPS6KA2 RPS6KA4 RPS6KB2 RPTOR RPUSD2 RPUSD3 RRAS RRAS2 RRBP1 RRM2 RRP1 RRP12 RRP15 RRP7A RRP9 RRS1 RSAD1 RSKR RSPH4A RSPO1 RTBDN RTCA RTL1 RTL3 RTL5 RTL8C RTL9 RTN2 RTN3 RTN4 RTN4IP1 RTN4RL1 RUBCN RUFY1 RUVBL1 RWDD2B RXRB RYBP RYR3 S100A16 SACK1G SAE1 SAMD10 SAMD12 SAMD3 SAPCD2 SART3 SATL1 SBK2 SCAF1 SCAMP2 SCAMP3 SCAMP4 SCAMP5 SCAP SCD5 SCFD2 SCG2 SCHIP1 SCLY SCN8A SCRIB SCRN1 SDC3 SDC4 SDF2L1 SDF4 SDR42E1 SDS SDSL SEC22C SEC61A1 SELENON SELPLG SEMA4F SEMA6B SEMA7A SENP3 SEPTIN8 SERINC2 SERPINB6 SERPINE1 SETD4 SETD7 SETD9 SETDB2 SETSIP SF1 SF3B4 SFMBT1 SFXN4 SGK3 SGO1 SGPP2 SGSH SGSM2 SGTA SH2D5 SH3BGRL2 SH3BP5L SH3GLB2 SH3RF1 SHANK2 SHBG SHC1 SHCBP1 SHISA4 SHISA5 SHISA9 SHKBP1 SHLD2 SHOC1 SHROOM1 SHTN1 SIGMAR1 SIM2 SIRT2 SIRT5 SIX1 SIX2 SIX6 SKA1 SKA2 SKA3 SLAIN2 SLC12A4 SLC12A6 SLC12A9 SLC16A12 SLC16A14 SLC18B1 SLC20A2 SLC22A4 SLC23A3 SLC24A1 SLC24A3 SLC24A5 SLC25A11 SLC25A15 SLC25A16 SLC25A19 SLC25A25 SLC25A33 SLC25A39 SLC25A4 SLC26A1 SLC27A4 SLC2A11 SLC2A4RG SLC2A6 SLC35A2 SLC35B4 SLC35C1 SLC35D4 SLC35E3 SLC35F5 SLC35H1 SLC38A12 SLC39A11 SLC39A13 SLC39A3 SLC44A2 SLC45A1 SLC45A4 SLC47A1 SLC48A1 SLC49A4 SLC4A4 SLC50A1 SLC52A2 SLC5A10 SLC5A6 SLC66A3 SLC68A1 SLC75A1 SLC7A1 SLC7A14 SLC8A1 SLC9A6 SLCO2A1 SLCO3A1 SLFNL1 SLIT2 SLIT3 SLITRK2 SLX4 SLX4IP SMAGP SMARCD1 SMARCD3 SMC1A SMG7 SMIM10L1 SMIM13 SMIM21 SMIM22 SMIM43 SMKR1 SMTN SMURF2 SMYD5 SNF8 SNIP1 SNPH SNRPA SNRPN SNX1 SNX12 SNX17 SNX21 SNX29 SNX32 SORBS3 SORL1 SORT1 SOX15 SP2 SP6 SPAG7 SPATA20 SPATA6L SPC25 SPDYE21 SPECC1L SPEG SPG11 SPHK2 SPIN4 SPMIP3 SPNS2 SPPL2B SPRED2 SPRN SPRYD3 SPRYD4 SPSB2 SPSB4 SPTBN1 SPTBN4 SPTBN5 SPTLC2 SPX SRC SREBF1 SRF SRGAP1 SRM SRPK3 SRPRA SRRM5 SRSF1 SRSF2 SRSF6 SRSF8 SSBP4 SSC4D SSR3 ST7L ST8SIA1 ST8SIA2 STIL STIM2 STIMATE STING1 STK10 STK11IP STK17A STK25 STPG1 STPG3 STRIP1 STRN4 STUB1 STX17 STX2 STX4 STXBP6 STYX SULT1A1 SULT1B1 SULT1C2 SUMF2 SUN2 SUOX SUSD1 SWSAP1 SYCE2 SYDE1 SYMPK SYNE3 SYT11 SYT15 SYT2 SYT5 TAB1 TAC4 TACC3 TACO1 TACR1 TADA2B TADA3 TAF10 TAF5L TAF6 TAF6L TAFA1 TALDO1 TANGO2 TANGO6 TAOK3 TAP2 TAPBP TAPT1 TARBP1 TARS2 TAS2R14 TBC1D22A TBC1D25 TBC1D5 TBCB TBCD TBCK TBL1X TCF19 TCHP TDRD7 TEAD4 TECPR1 TECPR2 TEDC1 TEF TELO2 TENM4 TENT5B TEP1 TEX2 TEX264 TFCP2 TFDP1 TFE3 TGFB1I1 TGFBR2 TGFBRAP1 TGM2 TGOLN2 TGS1 THAP6 THAP7 THEM4 THOP1 THRSP THSD1 THSD4 TIGD2 TIMELESS TIMM13 TIMM22 TIMM23B TIMM29 TIMM44 TIMM50 TIMM8A TINF2 TIPE3 TIPIN TJP1 TK2 TKFC TLCD5 TLE2 TLE6 TLK1 TLN1 TLN2 TLR6 TM6SF1 TMBIM1 TMC3 TMCO6 TMED4 TMED6 TMEM109 TMEM127 TMEM129 TMEM131 TMEM143 TMEM144 TMEM150A TMEM160 TMEM161A TMEM170B TMEM171 TMEM178B TMEM181 TMEM184B TMEM185B TMEM192 TMEM200A TMEM201 TMEM203 TMEM218 TMEM222 TMEM229B TMEM231 TMEM232 TMEM254 TMEM260 TMEM37 TMEM41A TMEM53 TMEM79 TMEM86B TMOD2 TMPRSS11D TMPRSS9 TNFAIP1 TNFSF13 TNIP2 TNIP3 TNS2 TOLLIP TOM1L2 TOMM40 TOMM5 TOP2A TOR2A TP53 TP53I3 TPCN1 TPD52L2 TPGS2 TPM2 TPMT TPX2 TRABD TRADD TRAF3 TRAK1 TRAM2 TRAPPC1 TRAPPC12 TRAPPC14 TRAPPC9 TRDMT1 TRIM16 TRIM26 TRIM35 TRIM37 TRIM41 TRIM58 TRIM65 TRIM66 TRIM69 TRIOBP TRIP6 TRMT2A TRMT2B TRMT61A TRNP1 TROAP TRPM3 TRPM4 TRUB2 TSEN2 TSLIG3A TSLIG3C TSNAXIP1 TSPAN10 TSPAN17 TSPAN4 TSPAN5 TSPO TSPYL1 TSR1 TSR2 TSR3 TSSC4 TSSK6 TTC12 TTC28 TTC7A TTF2 TTL TTLL1 TTLL11 TTLL7 TTPAL TUBA1B TUBA1C TUBB4B TUBGCP3 TUBGCP6 TUSC2 TUSC3 TWF2 TWNK TXLNA TXNDC2 TXNRD1 TYSND1 TZMP1 U2AF1 U2AF1L4 U2AF2 UAP1 UBA1 UBASH3B UBE2D4 UBE2G2 UBE2J2 UBE2Z UBE3B UBIAD1 UBOX5 UBP1 UBQLNL UBR3 UBTF UCK2 UGDH UGGT1 UHRF1 ULK2 ULK3 UNC13A UNC13D UQCC2 UQCC5 URB1 URB2 URGCP URI1 URM1 UROS USHBP1 USP1 USP21 USP38 USP40 USP5 UTP14A UTP20 UTRN VAC14 VAMP5 VAMP8 VANGL1 VARS1 VARS2 VASP VAT1L VAV2 VAX2 VCP VEPH1 VILL VKORC1L1 VOPP1 VPS13B VPS18 VPS26B VPS35L VPS36 VPS37C VPS4A VPS52 VPS53 VPS9D1 VSIR VWA8 WARS2 WASF2 WDR1 WDR13 WDR17 WDR18 WDR4 WDR46 WDR5B WDR62 WDR7 WDR77 WDR81 WDR88 WFS1 WHR1 WIZ WNT2B WNT5B WNT9A WRAP53 WRNIP1 WWC1 WWC2 XDH XG XKR6 XPO6 XRCC3 XYLB YDJC YEATS4 YIF1A YIF1B YIPF7 YJU2 YJU2B YTHDC2 YWHAB ZACN ZBTB21 ZBTB22 ZBTB3 ZBTB37 ZBTB45 ZBTB48 ZC3H11A ZC3H11D ZC3H4 ZC3H7B ZC3HC1 ZDHHC15 ZDHHC16 ZDHHC18 ZDHHC21 ZDHHC24 ZDHHC3 ZDHHC7 ZDHHC8 ZFHX2 ZFP36 ZFP36L2 ZFPL1 ZFPM2 ZHX3 ZMIZ2 ZNF135 ZNF142 ZNF169 ZNF18 ZNF205 ZNF213 ZNF219 ZNF384 ZNF385B ZNF394 ZNF407 ZNF410 ZNF414 ZNF428 ZNF442 ZNF491 ZNF497 ZNF512B ZNF574 ZNF579 ZNF580 ZNF596 ZNF598 ZNF620 ZNF625 ZNF646 ZNF655 ZNF672 ZNF682 ZNF687 ZNF703 ZNF726 ZNF730 ZNF736 ZNF76 ZNF768 ZNF771 ZNF774 ZNF777 ZNF783 ZNF784 ZNF787 ZNF839 ZNF865 ZNFX1 ZNHIT2 ZNHIT6 ZSCAN31 ZWILCH ZWINT ZXDB ZYX
Column: 10565_2026_10251_MOESM8_ESM.xlsx-rMSC_Cluster_1-A1BG

Genes (1182): AAR2 AARD ABCA12 ABRAXAS2 ABT1 ACADM ACHE ACKR2 ACKR5 ACOT1 ACOT11 ACOT2 ACOT4 ACSM5 ACTC1 ACTL6A ADAM32 ADAMTS16 ADAMTS18 ADAMTS9 ADAP1 ADCY10 ADCY2 ADGRE2 ADGRG2 ADH1B ADPRS ADRA2C ADRM1 AFAP1L1 AFP AGPS AIF1L AIFM3 AJAP1 AKR1C2 AKR1C3 AKR1C4 ALG13 ALKBH3 ALX4 AMACR AMD1 AMMECR1 ANKRD31 ANKRD65 ANKUB1 ANP32B ANXA1 ANXA5 ANXA8L1 APBA3 APOA1 APOL3 ARF4 ARHGAP30 ARHGAP5 ARHGDIB ARHGEF37 ARID3C ARL1 ARL17B ARL6IP5 ARL6IP6 ARL8B ARMC8 ARMCX5 ARMCX6 ARMS2 ARSF ARSL ASAH1 ASAH2 ASCC1 ASIC4 ASTE1 ATF2 ATF3 ATF7-NPFF ATG101 ATG3 ATG4A ATL1 ATP2B2 ATP6AP2 ATP6V0D1 ATP6V0E1 ATP6V1B2 ATP6V1D ATP6V1G1 ATP6V1G2 AVPI1 B9D2 BAMBI BCAT1 BCDIN3D BCL2L15 BCL7C BFAR BHLHE22 BICDL1 BLOC1S2 BLVRA BLVRB BLZF1 BMAL1 BOD1 BOLA2B BPGM BRI3 BRSK2 BSDC1 BST1 BTBD6 BTC BTN2A1 C10orf95 C11orf65 C16orf89 C19orf38 C1GALT1C1L C1orf116 C1orf35 C2orf92 C3orf38 C3orf52 C5AR1 C8orf48 C9orf40 C9orf43 C9orf78 CA3 CAAP1 CABCOCO1 CACNA1D CACNG4 CALB2 CAP1 CAPN7 CASS4 CAVIN4 CBR3 CBY3 CCAR1 CCDC102B CCDC148 CCDC167 CCDC18 CCDC181 CCDC30 CCDC32 CCDC34 CCDC6 CCDC66 CCDC81 CCDC90B CCDC91 CCIN CCN3 CCT6B CD163 CD226 CD58 CD68 CD72 CDC7 CDH13 CDH26 CDIP1 CDIPT CDK2AP1 CDKL2 CDKL3 CDR2L CEBPA CELA2B CENPL CEP120 CEP15 CEP63 CEP85 CERKL CFAP300 CFAP43 CFAP61 CFAP70 CFAP90 CHCHD4 CHI3L2 CHIC2 CHPT1 CHRM5 CHRNA10 CHRNG CHURC1 CIBAR2 CIMAP1A CIMAP1C CISD1 CKB CLDN14 CLEC1A CLN5 CLP1 CLTA CMC2 CMSS1 CMTR2 CNNM1 COG5 COMMD1 COMMD9 COPS8 COQ3 CORIN CPEB3 CPNE5 CPSF4L CPVL CREB3 CRHR2 CRIP2 CRTAM CRY1 CRYBA1 CSF2 CST3 CTH CTRB1 CUTC CWF19L1 CXCL10 CYB5D1 CYB5D2 CYP11A1 CYP26B1 CYP39A1 CYRIA CYSTM1 DBNDD2 DCTPP1 DCUN1D5 DDAH2 DDRGK1 DENND1B DERA DERL1 DERL2 DHRS7B DIRAS2 DKK3 DLL3 DLX2 DMBX1 DMKN DMRTA1 DMTN DNAH2 DNAH7 DNAI4 DNAJB1 DNAJB13 DOK4 DOK6 DOP1A DORIP1 DPH3 DRC1 DRC10 DRC5 DRICH1 DSC2 DSN1 DSTN DUSP11 DUSP3 DUSP8 DYNC2LI1 EAF2 ECSIT EEFSEC EFCAB6 EIF1 EIF3C ELAC1 ELAPOR1 ELMOD2 EMC6 EME1 EMP3 ENDOG ENPEP ENTHD1 EOLA2 EPB41L4B EPHA3 EPHX1 EPHX3 EPPK1 EPS15 ERCC6 ERF ERFL ERI2 EVA1B EXOC5 EXOSC4 EYA1 F8 FAAP24 FAIM FAM114A2 FAM151B FAM161B FAM167B FAM171B FAM174B FAM174C FAM177A1 FAM204A FAM219A FAM220A FAM222A FAM229B FAM43B FARS2 FASTKD5 FAXC FBXL3 FBXO24 FBXO4 FBXO6 FBXW10 FBXW10B FEN1 FERRY3 FGF17 FGFR1OP2 FIGNL1 FIS1 FKBP11 FKBP2 FKBPL FMO3 FMO5 FOLR3 FOXD4 FOXE3 FOXL2 FOXL2NB FPGT FPR1 FSAF1 FSCN2 FTL FYTTD1 GADD45G GALNT3 GAP43 GARIN5A GBP3 GBP4 GCA GCNA GCNT3 GCNT4 GDE1 GDPGP1 GEMIN2 GET3 GFAP GGPS1 GHITM GJD4 GLMN GLOD4 GLS GLTPD2 GLYAT GNA13 GNAL GNAO1 GNG10 GNL1 GNLY GNPAT GNPDA2 GNPTG GOLGA5 GOLGA6A GOLGA6B GOLGA7B GOLGA8M GORAB GORASP1 GPATCH3 GPBAR1 GPNMB GPR137 GPR143 GPR179 GPR180 GPR27 GPR83 GPX4 GREB1 GRIK4 GRIN1 GRIN3A GRK4 GRM6 GRN GSC GSN GTPBP8 GTSF1 H2AZ1 H2BC11 H2BC12 H2BC15 H2BC18 H4C8 H4C9 HAAO HAT1 HAUS2 HAUS4 HAVCR2 HCN2 HCRTR1 HCRTR2 HCST HDIP1 HENMT1 HES4 HES6 HEXA HEXB HEY1 HINT1 HLA-C HLA-DMA HLA-DMB HM13 HMBOX1 HMOX2 HNF1A HNRNPLL HOXB7 HOXB8 HOXC9 HSFX4 HSPB8 HSPB9 HTATIP2 HTATSF1 HTR2B HTRA3 ICAM2 ICAM3 ICAM4 IFRD1 IFT20 IFT46 IFT56 IFT80 IHH IKZF3 IL12RB2 IL15 IL15RA IL17B ILRUN IMMP1L ING3 INIP INPP5J INSL6 IPO11 IQANK1 IQCH ITGA4 ITGB6 ITIH2 ITK JMJD6 JMJD7 KATNBL1 KCNA7 KCNE3 KCNE4 KCNG2 KCNIP2 KCNJ15 KCNK1 KCNMB3 KCTD11 KCTD7 KDELR2 KIAA0930 KIAA1328 KIAA2013 KIF12 KIF1A KIF27 KIF9 KLHDC3 KLHL25 KLHL33 KLHL35 KRT10 KRT81 L3MBTL4 LACTB2 LAMB4 LAMC2 LAMP5 LBP LBX1 LCA5L LEMD3 LGI3 LHX9 LIG4 LILRA6 LIMA1 LIMCH1 LIPG LKAAEAR1 LMAN2L LMO2 LMO3 LONRF2 LRIF1 LRR1 LRRC19 LRRC28 LRRC34 LRRC49 LRRC57 LRRC61 LRRC7 LRRCC1 LRRFIP1 LSM10 LSM11 LSM7 LSM8 LSR LTB LXN LYPLAL1 LYRM1 M6PR MAF1 MAFA MAGOH MAGOHB MANBAL MANEA MAP1LC3A MAP3K13 MAP3K19 MAPK9 MARK1 MCOLN1 MDH1B MED18 MED21 MED6 MED7 MED8 MEF2B MEGF11 MESD METTL4 MEX3B MFSD8 MGAM MIPEP MISP3 MLH1 MNS1 MOB2 MPC2 MPDU1 MRE11 MRGPRX3 MRM2 MRNIP MRPL11 MRPL34 MRPS11 MRPS14 MRPS7 MRS2 MSH2 MTCP1 MTERF3 MTFP1 MTFR1 MTLN MTMR2 MTNAP1 MTO1 MTRR MUC20 MYCBPAP MYDGF MYH13 MYL12B MYL6 MYNN MYOM3 MYPOP NABP2 NARS2 NAT1 NCK1 NDEL1 NDUFA5 NDUFAF2 NDUFAF8 NECTIN4 NEFM NEK11 NEK7 NEU1 NFE2 NFE2L2 NFKBIB NKAPL NKIRAS1 NKX3-1 NME7 NMNAT1 NMNAT2 NOAZFP NOP2 NOX1 NOX5 NPIPB6 NPW NQO2 NR0B1 NR1H2 NR4A1 NRBP1 NRL NRTN NRXN3 NTMT1 NUBPL NUCB2 NUTM2F OAZ1 OBI1 OGFOD2 OLAH OLFM1 OMP OPN1SW OPTN OR1F1 OR2A1 OR2AE1 OR2C1 ORC3 OSGEPL1 OSTC OSTF1 OVOL1 OXSM OXT P2RX4 P2RX5 P4HA2 PACRG PAK1IP1 PANX2 PAPSS1 PARP11 PBDC1 PCDH10 PCDHA10 PCDHA2 PCDHAC1 PCLO PDE4C PDE6B PDE8A PDGFB PDIK1L PDLIM4 PDXP PEF1 PELO PET117 PEX19 PEX3 PF4 PGLYRP1 PGM1 PGM3 PHF21B PHPT1 PHYHIP PIERCE2 PIGBOS1 PIGN PIGV PIK3AP1 PIK3CA PILRA PLAAT4 PLD6 PLEK PLEK2 PLEKHB2 PLEKHD1 PLEKHF2 PLEKHG3 PLEKHH1 PLET1 PLIN1 PLPPR2 PLSCR2 PNPLA4 PODXL POLE3 POLE4 POMC PON3 POP5 POPDC3 POU2AF3 POU5F2 PPAN PPCS PPIB PPIL6 PPIP5K2 PPME1 PPP1R2B PPP1R3G PPP1R42 PPP3CC PPT1 PRADC1 PRAM1 PRDM5 PRDX1 PRDX5 PREB PRIMPOL PRKAB2 PRKN PRR4 PRRG3 PRSS54 PRUNE2 PSENEN PSG5 PSMB2 PSMB9 PSMC2 PSMD1 PSMD14 PSORS1C2 PTAFR PTGER3 PTK6 PTMS PTP4A1 PTPN20 PTPRO PTTG1IP PXMP2 PXMP4 PYROXD1 RAB2B RAB32 RAB44 RAB6C RABIF RAD51AP2 RAD51C RAD54B RADIL RAMACL RAPSN RARA RASGRP2 RASSF1 RASSF10 RASSF9 RBBP9 RBM45 RCC1L RDH12 RDH16 RECQL REDIC1 REEP1 REEP5 RFPL4B RGS22 RHCE RHEB RHEBL1 RHOA RHOU RHPN2 RIMKLA RIMS3 RIOK3 RMI1 RMND5A RNASEH2C RNF121 RNF14 RNF150 RNF151 RNF19A RNF19B RNF20 RNF212B RNF4 RNF6 ROPN1 RPA2 RPN1 RPP38 RPP40 RPS19BP1 RRAGC RRAGD RSPH1 RSPH3 RSPO3 RTL8B RTN1 RTRAF RUMY1 RUSC1 RWDD2A RWDD3 RXYLT1 S100A10 S100A14 S100A3 S1PR3 S1PR5 SACK1B SAMD1 SAMD15 SAMD9 SARS2 SASH3 SAXO2 SAYSD1 SBDS SCAND3 SCAPER SCARA5 SCFD1 SCIMP SCP2 SCT SDCBP SDHAF2 SEC14L2 SEC14L3 SEC22A SEC23B SELENOS SELENOW SEMA3A SEMA4D SENP1 SEPTIN7 SERINC1 SERP1 SERP2 SERPINA10 SERPINA12 SERPINF2 SERTAD1 SESN3 SETD3 SEZ6L SFN SFT2D3 SGK1 SH2D3A SH2D7 SH3GL2 SHARPIN SHCBP1L SHE SHOC2 SIAH2 SIRAL1 SIRT4 SIT1 SKIC3 SLC10A1 SLC10A3 SLC10A7 SLC12A8 SLC15A4 SLC16A8 SLC19A2 SLC22A14 SLC25A27 SLC25A43 SLC25A46 SLC2A14 SLC2A9 SLC30A3 SLC35A1 SLC35A5 SLC35B1 SLC35B3 SLC35G1 SLC37A1 SLC38A2 SLC38A9 SLC39A6 SLC5A12 SLC61A1 SLC6A13 SLC7A10 SLC7A9 SLC8A2 SLC8A3 SLC9C1 SLC9D1 SLIT1 SMCO3 SMG8 SMIM14 SMTNL1 SMUG1 SNORC SNX22 SOWAHD SPACDR SPART SPATA17 SPATA31F1 SPATA32 SPDYA SPEF1 SPINK1 SPINK4 SPMIP4 SPP1 SPTB SPTLC1 SQSTM1 SSNA1 ST6GALNAC4 ST7 STAG1 STAM STAMBP STAT1 STAT4 STOM STOX1 STRN3 STT3A STX12 STX5 SULT1C4 SULT6B1 SUPV3L1 SWI5 SYCP3 SYN1 SYNDIG1L SYS1 SYT12 SYT16 SYTL1 TACSTD2 TAF11 TAF13 TAP1 TAS2R10 TBC1D32 TBC1D3E TBC1D3I TBPL1 TBX21 TDP2 TDRD6 TEFM TENT5A TESK1 TEX11 TEX29 TEX30 TEX53 TFPT TFRC TGDS THAP11 THAP8 THAP9 TIMM17A TIMM21 TIMM8B TIMMDC1 TJP3 TLCD4-RWDD3 TLR1 TM2D2 TM4SF19 TM6SF2 TMBIM6 TMC6 TMCO1 TMED3 TMED9 TMEM102 TMEM106C TMEM11 TMEM116 TMEM121 TMEM126A TMEM151A TMEM167A TMEM167B TMEM184A TMEM191B TMEM217 TMEM220 TMEM236 TMEM238 TMEM242 TMEM243 TMEM255A TMEM39A TMEM59 TMEM60 TMEM62 TMIE TMTC1 TNF TNFSF9 TNNC1 TNNT3 TNPO3 TOMM20L TOR1A TP53I13 TPRG1L TPST2 TRA2A TRAF3IP3 TRAFD1 TRAK2 TRAPPC5 TREX2 TRIM68 TRIM74 TRIQK TRMO TRMT13 TRMT61B TRUB1 TSEN54 TSPAN15 TSPAN31 TSPO2 TTC1 TTC23 TTC24 TUBB TUBB4A TXN TXNDC16 TXNDC9 TYW1 UBAC1 UBC UBE2A UBE2J1 UBE2Q2 UBE3D UFD1 UFSP1 ULK4 UMPS UNC50 UPP1 UPRT UQCR11 UROD UVRAG VAT1 VIPAS39 VIT VPS37A VPS50 VTI1A VWA5B2 WASHC1 WASHC2A WASHC5 WDCP WDR44 WDR45 WDR89 WFDC2 WFIKKN1 WHRN WNT2 WNT8B XRCC4 YAE1 YARS2 YBX3 YIPF2 YIPF5 YKT6 YME1L1 YRDC ZBED8 ZBTB2 ZBTB7C ZBTB8B ZCCHC17 ZDHHC4 ZDHHC6 ZFAND2A ZFP82 ZFR ZMPSTE24 ZMYND10 ZMYND19 ZNF101 ZNF107 ZNF16 ZNF17 ZNF229 ZNF25 ZNF28 ZNF280B ZNF283 ZNF287 ZNF32 ZNF354C ZNF358 ZNF484 ZNF485 ZNF492 ZNF502 ZNF518A ZNF559-ZNF177 ZNF569 ZNF582 ZNF600 ZNF622 ZNF691 ZNF695 ZNF7 ZNF709 ZNF724 ZNF81 ZNF823 ZNF829 ZNF85 ZNF860 ZNF888 ZNG1A ZNRF2 ZPLD1 ZSCAN5A ZYG11A
Column: 10565_2026_10251_MOESM8_ESM.xlsx-rMSC_Cluster_2-A3GALT2

Paper: PMC13719724 (part 1 of 5)
